Gene lists read by software from the paper's tables and supplementary files (Rummagene). Names were converted to human gene symbols, whatever the organism studied; row order is not kept.

Genes (13): PFKL PGM2 ALDOA LDHA PGK1 HK1 PDHA1 LDHB ENO1 GAPDH HK2 PFKM PKM
Column: fimmu-12-700374.nxml--Gene_name
Caption: in TCONV: Pfkm, Hk2, Ldha, Ldhb, Aldoa, Eno1, Gapdh, and Pdha1 (Figure 2B and **Table 1**)  Glycolysis pathway gene set expression in stimulated iNKT cells and TCONVPFKLPFKMHK2LDHALDHBALDOAENO1GAPDHPDHA1PGM2HK1PKMPGK1

Paper: PMC8380770
